Paper: PMC11373096
Gene lists read by software from the paper's tables and supplementary files (Rummagene). Names were converted to human gene symbols, whatever the organism studied; row order is not kept.

Column: 13287_2024_3911_MOESM3_ESM.docx-4-Gene
Genes (34): ALB, ARG1, ASL, CD24, CDK2, CDK4, CPS1, CYP1A2, CYP2B6, CYP2C9, CYP2D6, CYP3A4, EPCAM, F10, F12, F2, FMO3, GAPDH, GATA4, GLUL, HNF1B, HNF4A, KRT19, MAOA, NAGS, NR1H4, PROX1, RPL13A, SERPINA1, SLC10A1, SOX9, TBX3, UGT2B15, UGT2B7

Column: 13287_2024_3911_MOESM3_ESM.docx-5-Protein
Genes (17): AFP, ALB, CEBPA, CYP1A2, CYP2C19, CYP2C8, CYP2C9, CYP2D6, CYP2E1, CYP3A4, EPCAM, HNF4A, KRT19, PROX1, SERPINA1, SOX9, TBX3
